Paper: PMC12380203
Source: Rummagene, which extracts columns of genes from supplementary tables. Genes are given as human symbols even where the study used another organism, and not in the table's order.

Column: v1.xml-Table_1-Hormone_Species
Genes (6): BRD2, BMP1, IGF2, PLOD1, IGF1, BMP15
